Paper: PMC9664344
Source: Rummagene, which extracts columns of genes from supplementary tables. Genes are given as human symbols even where the study used another organism, and not in the table's order.

Column: mmc4.xlsx-DEgenes_unsorted-Unnamed_0
Caption: expressed in children and 40 were more highly expressed in adults (Figure 2A and **Table S3**)  Table S3. Summary of differentially expressed genes and pathways from transcriptomic experiments, related to Figures 2 and 3
Genes (62): ABCC3, ABTB3, ACTG2, ADAM23, ADPRH, AKR1B10, ALPK3, BCL2A1, BST1, C3, C8orf89, CALN1, CCDC69, CIART, COPZ2, CPA3, ENTREP3, EPHA7, FCAMR, FCGBP, FJX1, FOXE1, HBA2, HBB, HOXC9, IFI27L2, IFI6, JPH3, KCNJ18, KLHL14, LENG1, MAJIN, MMP27, MYO19, MYO3A, NIPAL4, NKD2, NOL3, NR1D1, P2RX1, PI15, PIWIL2, POMC, PPP1R18, PPP2R2B, PTPRQ, REC8, RLN2, RNASE1, RNF150, RPE65, SAA2, SCN2A, SCRIB, SLC24A4, SLCO3A1, SYT8, TNFRSF12A, UGT1A10, VNN2, WDR72, WNT3

Column: mmc4.xlsx-DEgenes_basal-Unnamed_0
Genes (32): ACADS, ANKRD50, ANKRD54, ARHGAP29, ATXN7L3B, BICC1, CFAP410, CLCA2, CNTNAP2, DGKB, DNAH14, ENTPD6, GLS2, KLHL24, LMF1, LSAMP, MOB2, MPPED2, NDUFAF6, NTRK2, PARP3, PBXIP1, PDIA5, PLPP3, RNF19A, SLC6A4, STAT4, TAF5L, TRMT2A, UIMC1, UPK1B, ZNF596

Column: mmc4.xlsx-DEgenes_cultured-Unnamed_0
Genes (896): A2ML1, AANAT, ABAT, ABCA12, ABCG4, ABLIM1, ABLIM2, ACCS, ACOT11, ACP3, ACP6, ACSL5, ACVR1C, ACVR2A, ADA, ADAM28, ADAP2, ADGRD1, ADGRL2, ADH1C, ADH6, ADH7, ADIRF, ADORA2B, ADRA1B, AGMO, AGR2, AHCYL2, AIF1L, AK8, AKAP12, AKAP7, AKR1B15, ALAD, ALDH3B2, ALOX12, ALOX12B, ALOX5AP, ALOXE3, ALPL, AMACR, AMIGO1, AMN, ANKRD22, ANKRD35, ANXA1, ANXA9, AOC1, APCDD1, APCDD1L, APOBEC3G, APOE, APOL1, ARFGEF3, ARHGAP28, ARHGAP42, ARHGEF4, ARK2C, ARRDC4, ASAP3, ASB2, ATOH8, ATP10B, ATP13A4, ATP6V0A4, ATP6V1B1, ATP6V1C2, AURKB, AXIN2, B4GALNT2, B4GALNT3, BAMBI, BARX2, BATF2, BBOX1, BCL2A1, BDH1, BDKRB1, BDKRB2, BIN1, BIRC3, BLNK, BMP4, BMP6, BNIP5, BNIPL, BPIFA1, BPIFB1, BPIFC, BTN3A3, C12orf56, C1R, C1S, C2CD2L, C2orf66, C6orf141, C7orf57, CA2, CA7, CA8, CA9, CACNA1H, CADM1, CADPS2, CALB2, CAMK2D, CAMK2N1, CAMK4, CAPN13, CAPN14, CAPN8, CAPNS2, CARD11, CARD14, CARD18, CAVIN2, CBFA2T3, CCDC190, CCDC71L, CCL20, CCL22, CCN1, CCN2, CD274, CD36, CD93, CDA, CDH13, CDH16, CDH5, CDHR1, CDK1, CDK5R1, CDK5R2, CDON, CDT1, CEACAM1, CEACAM19, CEL, CELF3, CENPV, CENPW, CERKL, CERS3, CERS4, CES2, CES3, CFAP20DC, CFB, CFI, CHI3L1, CHST9, CLDN11, CLDN17, CLIC3, CLMN, CMKLR2, CMTM7, CNFN, CNGA1, CNKSR3, CNTNAP3B, COL23A1, COL5A3, COL6A5, COL9A2, COX6B2, COXFA4L3, CP, CPE, CPEB2, CPEB4, CPM, CPNE4, CPPED1, CRCT1, CRISP3, CRLF1, CRNN, CRYAB, CRYBG2, CSF3, CSPG4, CSTA, CSTB, CTH, CTSH, CTSV, CUX2, CWH43, CX3CL1, CXCL1, CXCL14, CXCL2, CXCL3, CXCL6, CXCL8, CXCR2, CYP24A1, CYP27A1, CYP2B6, CYP2C18, CYP2C19, CYP2C9, CYP2E1, CYP39A1, CYP3A5, CYP4F22, CYP4X1, CYSRT1, CYYR1, DAAM2, DAGLA, DAPL1, DDAH1, DDIT4L, DDX43, DEFB4B, DENND2C, DENND3, DEPP1, DGAT2, DHRS11, DLX2, DLX3, DLX5, DMBX1, DMKN, DNAH5, DNAJB13, DNAJC12, DOCK3, DPP6, DSC2, DSG1, DSG3, DSG4, DSP, DUOXA1, DUSP10, DUSP16, EBI3, ECM1, EDNRA, EEF1A2, EFEMP1, EFS, EGF, EHD3, ELMO1, ELOVL4, EME1, EMILIN2, EML1, EMP1, EN2, ENDOU, ENDOV, ENO2, EPB41L3, EPCAM, EPGN, EPHA4, EPHB3, EPHX2, EPSTI1, ERAP2, ERICH5, ERV3-1, ETV7, EVPL, EXPH5, FABP4, FABP5, FADS1, FAM135A, FAM171B, FAM181A, FAM181B, FAM20A, FAM228B, FAM43A, FAM89A, FBXO27, FETUB, FGD3, FHAD1, FIBIN, FLG, FLI1, FLVCR2, FMN2, FNDC1, FNDC4, FOXA1, FOXA2, FOXA3, FOXJ1, FOXL1, FOXN1, FREM2, FYB1, FYN, FZD1, FZD7, GAB2, GAL3ST1, GAS1, GAS2L2, GAS7, GATA6, GBP6, GCGR, GCNT4, GCOM1, GDPD3, GEM, GFI1, GFOD2, GLIS3, GLRX, GLTP, GMNN, GNAL, GNAT1, GNG4, GNRHR, GOLGA7B, GOLM1, GPNMB, GPR141, GPR15LG, GPR183, GPR37, GPR78, GPRC5B, GPRC5C, GPSM3, GPX2, GRAMD1C, GRB14, GREM2, GRHL1, GRHL3, GRIN2A, GSDMA, GSDMC, GSDMD, GSTA2, GSTA4, GTSF1, GYS2, H1-1, H2AC11, H3C1, HCAR1, HCN2, HDAC5, HECW2, HES5, HFE, HGD, HIC1, HLF, HMCN1, HMOX1, HNMT, HOPX, HOXA3, HOXB2, HOXB3, HOXB4, HRK, HS3ST3B1, HSD17B11, HSPA2, HSPB8, HTR7, HTRA1, HTRA3, HVCN1, ICAM1, ID2, IDO1, IFITM1, IFITM2, IFNLR1, IGFBP3, IGFBP5, IGLON5, IL15RA, IL17C, IL17REL, IL19, IL1RN, IL22RA1, IL34, IL36A, IL36R, IL36RN, IL7, IMPA2, INPP5J, IRAK3, IRS2, ISL1, ISL2, ISYNA1, ITGA4, ITGB3, ITGBL1, IVL, KALRN, KANK4, KAT2B, KCNE3, KCNE4, KCNG1, KCNJ4, KCNK5, KCNMA1, KCNQ2, KCNS3, KCP, KDR, KIAA0825, KIF11, KIF15, KITLG, KL, KLF4, KLHL31, KLK10, KLK11, KLK12, KLK5, KLK7, KLK8, KLK9, KRT1, KRT10, KRT13, KRT14, KRT15, KRT16, KRT4, KRT6B, KRT6C, KRT78, KRT8, KRT80, KRT83, KRTDAP, KSR1, KYNU, LAPTM5, LCN2, LEMD1, LEPR, LGALSL, LGI3, LHX6, LIF, LIMD2, LIPK, LMO3, LNX1, LOXL2, LPAR5, LRAT, LRATD1, LRFN4, LRP2, LRRC26, LRRC32, LRRC73, LRRK2, LRRN1, LY6G6C, LY96, LYN, LYNX1, LYPD2, LYPD3, LYST, MAB21L3, MACF1, MAF, MAFB, MAL, MALL, MCF2L, MECOM, MEDAG, MELTF, MERTK, METRNL, MFAP2, MFAP3L, MFSD6L, MGLL, MLIP, MME, MMP10, MMP13, MMP7, MMP9, MMRN2, MN1, MND1, MOCS1, MPDZ, MPV17L, MPZL3, MRAP2, MS4A8, MTNR1A, MUC15, MUC16, MUC17, MUC2, MUC21, MUC3A, MUC5AC, MUC5B, MXD1, MYCL, MYEOV, MYH14, MYH6, MYO3B, MYOM3, NALCN, NAT16, NCALD, NCCRP1, NCF2, NCMAP, NCOA7, NDRG2, NEBL, NECTIN4, NEDD9, NEUROG2, NFASC, NGEF, NGFR, NID1, NINJ1, NIPAL4, NMB, NMRK1, NOD2, NOTCH4, NPIPB15, NPIPB4, NPTXR, NRXN3, NUAK2, NUP210, NUSAP1, ODC1, OSBP2, OSBPL6, OSBPL7, OSR2, OTULINL, OVCH2, OVGP1, OVOL1, PADI1, PADI3, PAG1, PAIP2B, PANX2, PAQR5, PARM1, PAX7, PCDH20, PCDH7, PCDHB5, PCDHGA5, PCDHGC5, PCSK6, PDE10A, PDE4A, PDK2, PDX1, PEAR1, PER3, PGAP3, PGBD5, PGGHG, PGLYRP3, PHLDB3, PI3, PIGR, PIM1, PINLYP, PKN1, PKP1, PLA2G10, PLA2G3, PLA2G4E, PLA2R1, PLBD1, PLCL2, PLEKHA6, PLEKHG1, PLEKHG7, PLEKHS1, PLIN2, PLPPR2, PLPPR3, PLXND1, PM20D2, PMFBP1, POLR2J3, POU2AF1, POU2F3, POU3F1, PPFIBP2, PPL, PPP1R3C, PPP2R2C, PPT2, PRDM1, PRKCB, PRMT8, PROS1, PRSS1, PRSS27, PRSS3, PSG4, PSMB9, PSORS1C1, PSRC1, PTAFR, PTGER4, PTGS1, PTP4A3, PTPRB, PTPRQ, PTPRT, PTPRZ1, PTX4, PWWP3B, RAB19, RAB20, RAB37, RADIL, RAET1E, RAET1G, RAET1L, RAI14, RALGPS1, RAP1GAP, RARRES1, RASAL1, RASD2, RASSF4, RASSF5, RDH12, REEP2, REEP6, RGMA, RGS17, RHBG, RHCG, RILPL2, RIMS3, RNASE1, RNF183, RNF212, RNF222, RNF224, RNF225, RNFT2, RORA, RPE65, RPTN, RRAD, RUMY2, RYR3, S100A12, S100A8, S100A9, SAMD5, SASH1, SBSN, SC5D, SCEL, SCG5, SCGB1A1, SCNN1B, SCPEP1, SDR16C5, SDR9C7, SEC14L4, SEL1L3, SELENBP1, SEMA5A, SEMA6D, SERPINA3, SERPINA5, SERPINB7, SERPINE2, SERPINF1, SFRP1, SH3BGRL2, SH3GL3, SHF, SHOC1, SLAMF7, SLC10A5, SLC10A6, SLC12A7, SLC13A4, SLC13A5, SLC15A1, SLC16A5, SLC16A9, SLC17A9, SLC22A3, SLC23A3, SLC24A3, SLC25A29, SLC26A4, SLC28A3, SLC29A2, SLC2A5, SLC37A2, SLC39A2, SLC41A2, SLC44A4, SLC4A4, SLC52A1, SLC5A5, SLC7A7, SLC7A8, SLC9A9, SLCO4A1, SLFN11, SLFN13, SLIT2, SLIT3, SLK, SLURP1, SMAD3, SMOC1, SMPD1, SMPDL3A, SNCG, SNTB1, SOBP, SP6, SPAG17, SPDEF, SPINK5, SPINK7, SPINK8, SPN, SPNS2, SPOCD1, SPOCK1, SPRR1A, SPRR1B, SPRR2D, SPRR3, SPRY4, SPTBN2, SPTLC3, SPX, ST3GAL4, ST6GAL1, STAT4, STEAP2, STK33, STX19, SULF1, SULF2, SULT1C2, SULT2B1, SUSD4, SYCP2L, SYNGR1, SYT12, TACC2, TAFA5, TAT, TBX18, TBX3, TBXAS1, TCN1, TEC, TENM3, TENT5B, TERT, TF, TFPI, TGM3, TGM5, TIAM1, TINAGL1, TINCR, TIPE3, TLCD1, TLCD4, TLE6, TLL1, TLN2, TM7SF2, TMC5, TMEM117, TMEM132D, TMEM154, TMEM200A, TMEM200B, TMEM229B, TMEM254, TMEM45B, TMEM62, TMEM63C, TMEM79, TMEM86A, TMEM92, TMPRSS11A, TMPRSS11B, TMPRSS11D, TMPRSS11E, TMPRSS11F, TMPRSS13, TMTC1, TNFRSF10C, TNFSF13, TNNT2, TOM1, TOP2A, TPRG1, TRAF5, TRIM22, TRIM31, TRNP1, TRPS1, TRPV3, TSPAN15, TSPAN8, TTC22, TTC28, TTC6, TXNRD1, TYRO3, UBA7, UBD, UGT1A1, UGT1A3, UGT1A6, UGT2B7, UGT8, ULBP1, UNC80, UPK1A, UPK1B, UPK3BL1, USP2, VAV3, VCAN, VSIG10L, VSNL1, VSX2, VWDE, VWF, WDR86, WFDC2, WFDC5, WHRN, WNT11, XDH, XYLT1, ZBED2, ZC3H12A, ZDHHC21, ZG16B, ZNF117, ZNF135, ZNF208, ZNF280B, ZNF385C, ZNF415, ZNF469, ZNF578, ZNF620, ZNF648, ZNF667, ZNF69, ZNF750

Column: mmc3.xlsx-Epithelial_Viral_Infection-Gene_ID
Caption: (Figures 1A and 1B), or by assessing basal, mucosecretory or ciliated cell-associated gene expression (**Table S2**)  Table S2. Gene lists used in the study, related to STAR Methods
Genes (101): ASS1, CCL5, CDHR5, CEACAM1, CEACAM5, CEACAM6, CSF3, CXCL10, CXCL11, CXCL5, CXCL8, CXCL9, FOXJ1, ICAM1, ICAM2, ICAM3, ICAM4, ICAM5, IDO1, IFNA1, IFNA10, IFNA13, IFNA14, IFNA16, IFNA17, IFNA2, IFNA21, IFNA4, IFNA5, IFNA6, IFNA7, IFNA8, IFNAR1, IFNAR2, IFNB1, IFNK, IFNL1, IFNL2, IFNL3, IFNLR1, IFNW1, IL10, IL13, IL17A, IL25, IL33, IL4, IL5, IL6, IRAK3, KYNU, MDK, MUC1, MUC12, MUC13, MUC15, MUC16, MUC17, MUC19, MUC2, MUC20, MUC21, MUC3A, MUC3B, MUC4, MUC5AC, MUC5B, MUC6, MUC7, MUC8, MUCL1, MX1, MYD88, NOD1, NOD2, NOS2, OAS1, PI3, PIGR, PTGES, RAB37, RIGI, S100P, SOCS1, SOCS3, TCN1, TICAM1, TICAM2, TLR1, TLR10, TLR2, TLR3, TLR4, TLR5, TLR6, TLR7, TLR8, TLR9, TNF, TNFRSF1A, TNFSF10

Column: mmc3.xlsx-SARS-CoV-2_Related-Gene_ID
Caption: (Figures 1A and 1B), or by assessing basal, mucosecretory or ciliated cell-associated gene expression (**Table S2**)  Table S2. Gene lists used in the study, related to STAR Methods
Genes (12): ACE2, ADAM17, ANPEP, BSG, CTSL, DPP4, HSPA5, ST3GAL4, ST6GAL1, TMPRSS11D, TMPRSS2, TMPRSS4

Column: mmc3.xlsx-Basal_markers-Gene
Caption: (Figures 1A and 1B), or by assessing basal, mucosecretory or ciliated cell-associated gene expression (**Table S2**)  Table S2. Gene lists used in the study, related to STAR Methods
Genes (59): ADH1C, ALDH3A1, APOD, AQP3, AQP5, ARL6IP1, BIRC5, CCNB1, CCT2, CDK1, CENPF, CKS1B, CKS2, DDIT4, DUT, FHL2, GAPDH, GLUL, GPC3, H2AZ1, H4C3, HMGA1, HMGB1, HMGB2, HMGB3, HMGN2, IGFBP2, IGFBP3, IGFBP6, KRT13, KRT15, KRT17, KRT19, KRT5, KRT6A, LMO4, MKI67, MT2A, MYC, NUSAP1, PCLAF, PCNA, PRSS23, PTMA, PTTG1, RRM2, S100A2, SERPINB3, SERPINB4, SERPINF1, STMN1, TK1, TOP2A, TUBA1B, TUBB, TYMS, UBE2C, YEATS4, ZFP36L2

Column: mmc3.xlsx-Secretory_markers-Gene
Caption: (Figures 1A and 1B), or by assessing basal, mucosecretory or ciliated cell-associated gene expression (**Table S2**)  Table S2. Gene lists used in the study, related to STAR Methods
Genes (44): AKR1C1, ANKRD36C, AREG, BPIFB1, C3, CCL20, COXFA4L3, CP, CTSC, CXCL1, CXCL6, CYP2B6, CYP2F1, FAM3D, FCGBP, IL6, LCN2, LTF, MDK, MGP, MMP7, MSMB, MUC5B, PI3, PIGR, RARRES1, RNASE1, S100A9, S100P, SAA1, SAA2, SCGB1A1, SCGB3A1, SCGB3A2, SERPINA3, SERPINB3, TFF3, TMEM45A, TSPAN8, UBD, VIM, VMO1, WFDC2, XBP1

Column: mmc3.xlsx-Ciliated_markers-Gene
Caption: (Figures 1A and 1B), or by assessing basal, mucosecretory or ciliated cell-associated gene expression (**Table S2**)  Table S2. Gene lists used in the study, related to STAR Methods
Genes (246): AGR3, AKAP14, AKAP9, ALDH3B1, ALOX15, ANKRD66, ARHGAP18, ARL3, ARMC3, ATP5IF1, B9D1, BASP1, C11orf97, C12orf75, C21orf58, C22orf15, C6orf118, CALM1, CALML4, CAPS, CAPSL, CARS1, CATSPERD, CC2D2A, CCDC146, CCDC17, CCDC170, CCDC181, CCDC74A, CCDC78, CD164L2, CD24, CD59, CDHR3, CDS1, CENPM, CEP126, CES1, CETN2, CFAP126, CFAP141, CFAP144, CFAP206, CFAP210, CFAP221, CFAP251, CFAP263, CFAP276, CFAP298, CFAP300, CFAP43, CFAP44, CFAP45, CFAP52, CFAP53, CFAP73, CFAP90, CFAP95, CIB1, CIBAR2, CIMAP1B, CIMAP3, CIMIP1, CIMIP2B, CKB, CLDN3, CLXN, COPRS, COQ4, CRIP1, CST6, CTSS, CTXN1, CYSTM1, DAW1, DCDC2B, DHRS9, DNAAF1, DNAAF3, DNAAF6, DNAH11, DNAH12, DNAH5, DNAH6, DNAH7, DNAI2, DNAI4, DNAJA4, DNAL1, DNALI1, DNPH1, DPCD, DPY30, DRC1, DRC12, DRC3, DRC9, DYDC2, DYNC2H1, DYNC2I2, DYNLL1, DYNLRB2, DYNLT1, DYNLT2B, DYNLT4, DZIP3, ECRG4, EFCAB10, EFHC1, ENDOG, ENKUR, ERICH3, FABP6, FAM174A, FAM216B, FAM227A, FAM229B, FAM81B, FHAD1, FOXJ1, GET1, GON7, GPR162, GSTA1, GSTA2, H1-2, H2AJ, HIPK1, HOATZ, HSBP1, HSP90AA1, HSPBP1, HSPH1, HYDIN, IFI6, IFT22, IFT25, IFT27, IFT38, IFT43, IFT57, IFTAP, IGFBP2, IGFBP5, IGFBP7, IK, JOSD2, KCTD12, KIF21A, KIF9, LDLRAD1, LGALS3, LRP11, LRRC10B, LRRC23, LRRC46, LRRIQ1, LRTOMT, MAP1B, METTL27, MGMT, MLF1, MNS1, MORN2, MORN5, MRLN, MRPS31, MS4A8, NME5, NQO1, NUCB2, NUDC, ODF2L, OSCP1, P4HTM, PACRG, PCM1, PDLIM4, PIERCE1, PLAAT2, PLAC8, POLR2I, PPIL6, PRDX5, PROM1, PRR29, PSCA, PSENEN, RABL2B, RAMP1, RFX3, RIIAD1, ROPN1L, RP1, RPA3, RRAD, RSPH1, RSPH4A, RSPH9, RUVBL1, RUVBL2, SAXO2, SCGB2A1, SMIM22, SNTN, SPA17, SPAG16, SPAG17, SPAG6, SPAG8, SPATA18, SPEF1, SPEF2, SPMIP6, SQLE, SRI, SSB, SSBP4, STK33, STMND1, STOML3, TAX1BP1, TBCA, TEKT1, TEKT2, TIPE1, TMC5, TMEM190, TMEM231, TMT1A, TPPP3, TSPAN1, TSPAN19, TUBA1A, TUBA4B, TUBB4B, UBXN10, UBXN11, UCP2, UFC1, VSTM2L, WDR38, WDR54, ZBBX, ZDHHC1, ZMYND10
